Source: Rummagene, which extracts columns of genes from supplementary tables. Genes are given as human symbols even where the study used another organism, and not in the table's order.

Genes (2031): AAGAB, ABCC4, ABCD3, ABHD10, ABHD13, ABHD14B, ABHD2, ABHD3, ABITRAM, ABL1, ABRAXAS1, ACADM, ACADSB, ACAP2, ACBD3, ACBD5, ACOT13, ACOX1, ACP3, ACSL3, ACSL4, ACSS1, ACTR2, ACTR3, ADAM10, ADAMTS1, ADAR, ADCY7, ADD1, ADD2, ADD3, ADGRA2, ADGRE2, ADH5, ADI1, ADK, ADNP2, ADO, ADSS2, AEBP2, AFDN, AFF1, AFF3, AGFG1, AGGF1, AGPAT3, AGPAT5, AGPS, AIDA, AIMP1, AKAP11, AKIRIN1, AKR1B1, AKT3, ALAD, ALDH18A1, ALDH1A3, ALDH5A1, ALDH9A1, ALG13, ALKBH8, AMD1, AMFR, AMOTL1, ANAPC13, ANAPC16, ANAPC7, ANGEL1, ANGEL2, ANKH, ANKIB1, ANKRD13A, ANKRD28, ANKRD33B, ANKRD40, ANKS1A, ANO6, ANP32E, ANTXR2, ANXA4, ANXA5, ANXA7, AP1AR, AP1G1, AP2B1, AP2M1, AP3B1, AP3M1, AP3S1, AP4E1, AP5M1, APAF1, APBB1IP, APH1A, API5, APLP2, APOBEC3C, APOL6, APOO, APP, APPL1, ARB2A, ARF1, ARF3, ARF4, ARF6, ARFGEF1, ARFGEF2, ARFIP1, ARHGAP11A, ARHGAP18, ARHGAP19, ARHGAP35, ARHGEF12, ARHGEF6, ARID1A, ARIH1, ARK2N, ARL1, ARL2BP, ARL6IP1, ARL6IP5, ARL8B, ARLN, ARMC1, ARMC10, ARMCX3, ARMH3, ARNT, ARPC2, ARPP19, ARRB1, ARSB, ASAP1, ASB1, ASB8, ASCC3, ASH1L, ASXL2, ATAD1, ATAD2, ATF2, ATF4, ATF6, ATG12, ATG4B, ATG4C, ATG5, ATM, ATMIN, ATP11A, ATP11B, ATP13A3, ATP1B3, ATP2A2, ATP2B4, ATP5MC3, ATP5MG, ATP6AP1, ATP6AP2, ATP6V0A1, ATP6V0A2, ATP6V0E1, ATP6V1B2, ATP6V1C1, ATP6V1D, ATP6V1G1, ATP6V1H, ATP8B4, ATR, ATRN, ATRX, ATXN10, ATXN1L, ATXN7L3B, AZI2, AZIN1, B2M, B3GALNT2, B4GALT1, BAG1, BAG2, BAG4, BAG5, BANK1, BAZ1B, BAZ2B, BBX, BCAP29, BCAS2, BCAT1, BCKDHB, BCL2, BCL2L11, BCL2L13, BCL2L2, BCLAF1, BDH1, BDP1, BEX1, BFAR, BICD2, BID, BIRC2, BLCAP, BLOC1S6, BMP8B, BNIP3L, BPNT1, BPNT2, BRAP, BRD3, BTAF1, BTBD1, BTBD7, BTF3L4, BTG1, BTG2, BZW1, C11orf58, C14orf119, C1QBP, C1orf216, C1orf74, C21orf91, C3orf38, C5orf15, C5orf22, C5orf24, C6orf120, C6orf62, C6orf89, C8orf33, CA8, CAAP1, CAB39, CALCOCO2, CALM1, CALM2, CALU, CAMKK2, CAMSAP1, CANX, CAPRIN1, CAPZA1, CARD6, CASP2, CASP8AP2, CAST, CAT, CBFB, CBL, CBLL1, CBX1, CBX3, CBX5, CCAR1, CCDC25, CCDC43, CCDC47, CCDC50, CCDC6, CCDC71, CCDC88A, CCDC91, CCDC97, CCL28, CCNB1, CCNB1IP1, CCND2, CCND3, CCNE2, CCNI, CCNT1, CCNY, CCNYL1, CCP110, CCSAP, CD109, CD164, CD2AP, CD33, CD44, CD47, CD53, CDC25B, CDC27, CDC42, CDC42SE2, CDC50A, CDC5L, CDC7, CDC73, CDCA4, CDCA7L, CDIP1, CDK19, CDK2, CDK2AP1, CDK6, CEBPG, CEBPZOS, CELF1, CELF2, CENPF, CENPH, CENPK, CENPL, CEP170, CEP20, CEP350, CEP55, CEP57, CEP70, CERS6, CES2, CETN2, CFAP97, CGGBP1, CHAMP1, CHD2, CHEK1, CHMP1B, CHMP2B, CHORDC1, CHP1, CHRAC1, CHST11, CHSY1, CHUK, CHURC1, CIP2A, CIPC, CISD1, CITED2, CIZ1, CKAP2, CKAP5, CLCN3, CLEC16A, CLIC4, CLIP1, CLN5, CLNS1A, CLP1, CLSTN1, CMPK1, CMTM7, CNBP, CNEP1R1, CNIH4, CNN2, CNOT1, CNOT11, CNOT6, CNOT6L, CNPPD1, CNST, COG5, COG6, COMMD2, COMMD4, COMMD5, COMMD9, COMT, COPS2, COPS4, COPS8, COPZ1, COX11, COX15, COX7A2L, COX7C, CPD, CPM, CPSF4, CPSF6, CPT1A, CRAMP1, CRCP, CREB1, CREB3L2, CREBL2, CRKL, CRLF3, CRNKL1, CRY1, CRYBG1, CRYZ, CSDE1, CSGALNACT2, CST7, CSTF2T, CTBP1, CTDSP1, CTDSPL2, CTSB, CTSC, CTSS, CUL4A, CUL4B, CUL5, CXCR4, CYB561A3, CYB561D2, CYB5B, CYB5R3, CYBRD1, CYCS, CYRIB, CYTH3, DACH1, DAP, DARS2, DAZAP2, DBF4B, DBN1, DBNL, DCAF10, DCAF12, DCAF13, DCAF16, DCAF7, DCK, DCP1A, DCP2, DCPH1, DCTN4, DCTN5, DCTPP1, DCUN1D1, DDA1, DDB1, DDHD2, DDIAS, DDX17, DDX19A, DDX21, DDX3X, DDX3Y, DDX5, DDX6, DDX60L, DEDD, DEK, DELE1, DESI2, DFFA, DFFB, DHFR, DHRS7, DHX15, DHX33, DHX35, DHX40, DICER1, DIP2B, DLD, DLST, DNAJB6, DNAJC10, DNAJC19, DNAJC21, DNAJC3, DNAJC5, DNAJC8, DONSON, DOT1L, DPF2, DPY19L1, DPY19L3, DPY19L4, DPYSL2, DR1, DRAM1, DRAM2, DRC8, DSC2, DSCC1, DSTN, DTL, DTWD1, DTX3L, DUSP14, DUSP22, DVL2, DVL3, DYM, DYNC1I2, DYNLL2, DYRK2, E2F3, E2F4, EAF1, EAF2, ECT2, EDC3, EDEM1, EDEM3, EEA1, EEF1A1, EEF1E1, EEF2K, EFCAB14, EFHD2, EFR3A, EIF1AX, EIF1AY, EIF2A, EIF2AK2, EIF2B1, EIF2S1, EIF2S3, EIF3A, EIF4B, EIF4E, EIF4EBP2, EIF4ENIF1, EIF4G2, EIF4G3, EIF4H, EIF5, EIF5B, ELAVL1, ELF2, ELK3, ELK4, ELMOD2, ELOA, ELOC, ELOVL5, EMB, EMILIN2, ENOPH1, ENOX2, ENSA, ENY2, EP300, EP400, EPB41, EPB41L2, EPB41L3, EPDR1, EPS15, EPS8, ERAP1, ERAP2, ERI1, ERI2, ERLEC1, ERLIN2, ERMP1, ERO1A, ERO1B, ERP44, ESCO2, ESYT1, ESYT2, ETNK1, ETS1, ETV5, EVI2A, EXOC4, EXOC5, EXTL2, EYA3, F11R, FAF2, FAM107B, FAM111A, FAM114A2, FAM133B, FAM13B, FAM199X, FAM217B, FAM53B, FAM76B, FAM8A1, FAM91A1, FANCD2, FANCF, FANCI, FAR1, FBLN1, FBXO11, FBXO28, FBXO34, FBXO38, FBXO9, FBXW11, FBXW2, FCF1, FDXR, FEM1A, FEN1, FERRY3, FEZ2, FIGNL1, FIRRM, FKBP5, FLOT2, FLT3, FLVCR1, FNDC3A, FNTA, FOXJ3, FOXK2, FOXN2, FOXN3, FOXO3, FOXP2, FOXRED2, FTO, FUBP1, FUBP3, FUT4, FYTTD1, G2E3, GABARAPL2, GABPA, GALNT1, GALNT7, GANC, GAPVD1, GAS7, GATC, GET1, GFPT1, GGA2, GGPS1, GHITM, GINS1, GINS3, GINS4, GIPC3, GIT2, GLCCI1, GLO1, GLS, GLTP, GLUD1, GLUL, GMCL1, GMEB2, GMFB, GNA12, GNA13, GNAI3, GNAQ, GNB1, GNB4, GNL3L, GNPNAT1, GNPTAB, GNS, GOLM2, GOLT1B, GOPC, GOSR1, GPALPP1, GPCPD1, GPD1L, GPI, GPKOW, GPN3, GPR107, GRB10, GRPEL2, GRSF1, GSK3B, GSPT1, GSR, GSTCD, GTF2A1, GTF2A2, GTF2E1, GTF2E2, GTF3C4, GTPBP3, GYG1, H2AZ2, H3-3B, H6PD, HACD2, HACD3, HAPSTR1, HAUS2, HAUS5, HAUS6, HBS1L, HCFC1, HCK, HDGF, HDHD2, HEATR5B, HECA, HECTD1, HELZ, HENMT1, HERC1, HES6, HEXIM1, HIBADH, HIF1AN, HIGD1A, HINT1, HINT3, HIP1, HIP1R, HIPK1, HIPK3, HLTF, HMG20A, HMGB2, HMGCR, HNRNPA0, HNRNPA1, HNRNPA1L2, HNRNPA2B1, HNRNPA3, HNRNPC, HNRNPD, HNRNPDL, HNRNPH3, HNRNPR, HNRNPU, HNRNPUL2, HOMER1, HOOK3, HOXA13, HPRT1, HPS3, HS6ST2, HSBP1, HSDL1, HSDL2, HSF2, HSP90AA1, HSPA13, HSPA14, HSPA4, HSPA9, HYCC1, HYOU1, IARS2, IBTK, ICMT, IDE, IFNAR2, IFT81, IGF2BP1, IGF2BP3, IKZF1, IKZF5, IL13RA1, IL17RA, IL1RAP, ILF3, ILRUN, IMMT, INPP4A, INPP5D, INSIG1, INTS13, INTS2, INTS7, IP6K1, IPO5, IPO7, IPO9, IQGAP1, IREB2, IRF2BP2, IRF8, ISCA1, ITCH, ITGA7, ITGB1, ITM2B, ITSN2, JADE2, JAG1, JKAMP, KANK2, KANSL3, KAT6A, KBTBD2, KBTBD8, KCNE3, KCNQ3, KCNQ5, KCTD10, KCTD2, KCTD20, KCTD3, KCTD5, KCTD9, KDELR1, KDM1B, KDM5A, KDM5B, KDSR, KIAA0232, KIAA1143, KIDINS220, KIF11, KIF20B, KIF2A, KIF3B, KIF5B, KLHDC10, KLHL8, KMT5A, KMT5B, KNL1, KPNA1, KPNA3, KPNA4, KPNA6, KRAS, KRIT1, LAMC1, LAMP2, LAMTOR5, LANCL1, LAPTM4B, LAPTM5, LARP4, LAT2, LATS1, LBR, LCP1, LDLRAD3, LEPROT, LGALS8, LGR4, LIG4, LIMS1, LIN7C, LIN9, LLPH, LMAN1, LMBR1, LMBRD1, LMNA, LMNB2, LNPEP, LNPK, LONP2, LPAR3, LPCAT2, LPGAT1, LPXN, LRP11, LRPAP1, LRPPRC, LRRC20, LRRC57, LRRC58, LRRC59, LRRC8A, LRRC8C, LRRC8D, LSM12, LSM14A, LSM4, LSM5, LSM8, LTAP1, LYPLAL1, LYRM2, LYRM4, LYRM7, LYSMD2, LYSMD3, LYST, LYZ, LZIC, MACO1, MAEA, MAGT1, MANEA, MAP1LC3B, MAP2K4, MAP3K1, MAP3K20, MAP4K4, MAP4K5, MAPK1, MAPK14, MAPK1IP1L, MAPK8, MAPKAP1, MAPKAPK3, MAPKAPK5, MARCKSL1, MARK2, MARS2, MATR3, MAU2, MAVS, MBD2, MBD4, MBD6, MBNL1, MBP, MCFD2, MCM4, MCMBP, MCTP1, MCU, MCUR1, MDM2, MEAF6, MECR, MED12, MED17, MED20, MED21, MED4, MED8, MED9, MEF2A, MEF2C, MEIS1, MEIS2, MESD, METAP1, METAP2, METTL21A, METTL9, MEX3C, MFAP3, MGA, MGAT5, MGST1, MIA2, MIB1, MICU2, MIER1, MIMS1, MINPP1, MIOS, MIS18BP1, MKKS, MKLN1, MKNK1, MKRN1, MKRN2, MLC1, MLEC, MLLT10, MMADHC, MMGT1, MMS22L, MOCS2, MORF4L1, MORN2, MOSPD2, MPC2, MPP1, MPRIP, MPZL1, MR1, MRE11, MRM2, MRPL17, MRPL19, MRPL30, MRPL42, MRPL47, MRPL50, MRPS10, MRPS14, MRPS16, MRPS35, MRRF, MRS2, MSL2, MSN, MTAP, MTDH, MTF2, MTHFD2, MTM1, MTMR11, MTMR12, MTMR2, MTMR6, MTO1, MTR, MXI1, MYADM, MYB, MYNN, MYSM1, MZT1, N4BP2L2, NAA25, NAA50, NAB1, NACC1, NADK2, NAE1, NAMPT, NANP, NAP1L1, NAP1L4, NARS1, NBAS, NBN, NBR1, NCAM1, NCAPD3, NCAPG, NCAPH, NCBP2, NCBP3, NCKIPSD, NCOA3, NCOA4, NCOR1, NCR3LG1, NDFIP1, NDFIP2, NDRG1, NDRG3, NDUFA10, NDUFA5, NDUFAF4, NECAP1, NECTIN2, NEK4, NEK7, NEK9, NEMP1, NETO2, NEU3, NFATC1, NFATC3, NFIC, NFKBIB, NFX1, NFYB, NHLRC2, NIBAN1, NIFK, NIN, NIPA1, NIPSNAP1, NIPSNAP3A, NKAPD1, NKIRAS2, NLN, NMD3, NME6, NNT, NOC3L, NOL10, NOLC1, NOM1, NONO, NOP14, NOTCH2, NPEPPS, NPL, NPLOC4, NPTN, NR3C1, NRAS, NREP, NRG4, NRIP3, NSD1, NSD2, NSD3, NSF, NSMCE3, NSMCE4A, NSUN4, NT5C2, NT5DC1, NT5DC3, NUCB1, NUCKS1, NUDCD2, NUDT15, NUDT16L1, NUDT19, NUDT21, NUDT4, NUDT5, NUFIP1, NUFIP2, NUMB, NUP153, NUP210, NUP214, NUP43, NUP58, NUP62, NUP98, NUS1, NXT1, NXT2, OAZ2, OBI1, ODF2, ONECUT2, OPA1, ORAI3, ORC6, OSBPL1A, OSBPL8, OSBPL9, OSGIN2, OSTC, OSTF1, OSTM1, OTUD4, OTUD6B, OTULIN, OTULINL, OXCT1, OXR1, OXSR1, PABIR2, PAFAH1B1, PAFAH1B2, PAICS, PAIP2, PAK1, PAK2, PANK3, PAPOLA, PAQR8, PARP1, PATL1, PATZ1, PAXIP1, PBK, PBRM1, PCGF6, PCLAF, PCM1, PCMT1, PCMTD2, PCNX4, PCTP, PCYOX1, PDAP1, PDCD2, PDCD4, PDCD6, PDCD6IP, PDCD7, PDCL, PDE12, PDE4A, PDE7A, PDK1, PDP2, PDPR, PDS5A, PDS5B, PDSS2, PDXDC1, PDZD7, PEBP1, PEX11B, PEX19, PEX26, PEX5, PFAS, PGK1, PGM2, PGM3, PGRMC1, PHACTR4, PHC2, PHF10, PHF13, PHF20, PHF20L1, PHF3, PHF5A, PHF6, PHF8, PHIP, PHKA2, PHTF2, PI4K2A, PI4K2B, PICALM, PIGC, PIGK, PIGM, PIGN, PIGW, PIK3AP1, PIK3CG, PIK3R1, PIM1, PIP4K2B, PIP5K1A, PITHD1, PITPNA, PJA2, PKM, PLAG1, PLAGL2, PLCB3, PLEKHA2, PLEKHB2, PLEKHF2, PLIN2, PLPBP, PLRG1, PLXNC1, PMAIP1, PMF1, PMVK, PNPO, PODXL, POFUT1, POGK, POGLUT1, POLDIP2, POLE3, POLH, POLQ, POLR1A, POLR1B, POLR1D, POLR1F, POLR2C, POLR2K, POM121C, POMP, POP5, PPA1, PPAT, PPHLN1, PPIA, PPIL2, PPIP5K2, PPM1A, PPM1B, PPM1D, PPP1CB, PPP1R12A, PPP1R15B, PPP1R8, PPP2CB, PPP2R2A, PPP2R5A, PPP2R5C, PPP2R5E, PPP3CB, PPP3R1, PPP4R3A, PPP4R3B, PPP6C, PPP6R3, PPT1, PRC1, PRCP, PRDM10, PRDX1, PRDX2, PRELID3B, PREPL, PRKAA1, PRKACB, PRKAR1A, PRKAR2A, PRKAR2B, PRKCB, PRKCI, PRKD3, PRKDC, PRKRA, PRMT3, PRNP, PROK2, PROSER2, PRPF38B, PRPF4, PRPS1, PRR11, PRRC1, PRRC2B, PRRC2C, PRSS12, PRUNE1, PSEN1, PSIP1, PSMB2, PSMC2, PSMD11, PSME3, PSME3IP1, PSMF1, PTBP3, PTEN, PTGR3, PTP4A1, PTP4A2, PTPN1, PTPN11, PTPRA, PTPRC, PTPRJ, PTTG1, PTTG1IP, PUDP, PUM1, PUM2, PURA, PUS7, PUS7L, PYCR2, PYGL, QDPR, QKI, QPCTL, QSER1, QSOX1, R3HCC1L, RAB10, RAB11A, RAB11FIP1, RAB14, RAB18, RAB1A, RAB21, RAB27A, RAB29, RAB2A, RAB2B, RAB31, RAB3D, RAB3GAP1, RAB3GAP2, RAB5A, RAB5C, RAB6A, RAB6B, RAB7A, RAB8B, RABIF, RABL3, RAC1, RACGAP1, RAD1, RAD18, RAD21, RAD23B, RAD50, RAD51AP1, RALB, RALGAPB, RANBP2, RANBP6, RAP1B, RAP1GAP2, RAP1GDS1, RAP2A, RAP2C, RAPGEF6, RASSF5, RB1, RBBP4, RBBP5, RBL2, RBM12, RBM12B, RBM14, RBM18, RBM27, RBM3, RBM5, RBM8A, RBMS1, RBMX, RBPJ, RCAN1, RCBTB1, RCHY1, RCN2, RCOR1, RCSD1, RDX, RECQL, REEP5, RER1, RESF1, REST, RETREG2, RETREG3, REXO5, RFC1, RFC3, RFLNB, RFTN1, RFWD3, RFX2, RFX5, RFX7, RHBDD1, RHNO1, RHOA, RHOBTB3, RIC1, RIF1, RIGI, RIMOC1, RIOK3, RIT1, RLF, RLIM, RMDN1, RMND5A, RNASEH2B, RNF10, RNF11, RNF111, RNF114, RNF13, RNF14, RNF141, RNF146, RNF187, RNF2, RNF24, RNF34, RNF38, RNF6, RNGTT, RP2, RPA1, RPAP2, RPL13, RPL15, RPL22, RPL27A, RPL28, RPL31, RPL32, RPL37, RPP14, RPRD1A, RPRD1B, RPRD2, RPS23, RPS3, RPS3A, RPS6KC1, RRAGA, RREB1, RRM2, RRM2B, RRP1B, RSL24D1, RSPRY1, RSRC1, RSRC2, RTCB, RTF1, RTN3, RTN4, RUMY2, RUMY4, RUNX3, RWDD1, RWDD2B, RXFP1, RYBP, RYK, S100A4, S100PBP, SACM1L, SACS, SAMD4B, SAR1A, SART3, SAT1, SATB1, SATB2, SBNO1, SCAF11, SCAMP1, SCAMP5, SCARB2, SCD, SCOC, SCP2, SCRN3, SDC4, SDCBP, SDE2, SDHC, SEC22B, SEC23A, SEC23B, SEC24A, SEC62, SEC63, SEH1L, SEL1L, SEL1L3, SELENOF, SELENOI, SELENON, SELENOS, SELENOT, SEPHS1, SERBP1, SERINC1, SERINC3, SERP1, SERPINB1, SERPINB8, SERTAD2, SESN1, SET, SETD5, SETD7, SETDB2, SF1, SF3A1, SF3B3, SFXN1, SFXN3, SGPL1, SH3BGRL, SH3BGRL2, SH3BGRL3, SH3BP2, SH3GLB1, SH3KBP1, SH3PXD2A, SHCBP1, SHLD2, SHMT2, SHOC2, SHQ1, SIAH2, SIKE1, SINHCAF, SIRT1, SKA2, SKAP2, SKIC3, SKP1, SKP2, SLAIN2, SLC16A1, SLC17A5, SLC17A9, SLC25A12, SLC25A15, SLC25A19, SLC25A23, SLC25A30, SLC25A32, SLC25A36, SLC25A40, SLC2A3, SLC30A1, SLC30A5, SLC30A6, SLC31A1, SLC33A1, SLC35A4, SLC35A5, SLC35B2, SLC35B4, SLC35E1, SLC35F6, SLC36A4, SLC38A1, SLC38A9, SLC39A10, SLC39A14, SLC39A3, SLC39A6, SLC39A9, SLC66A3, SLC6A6, SLC71A1, SLC7A1, SLC7A2, SLC9A8, SLF1, SLF2, SLFN11, SLTM, SLU7, SMAD2, SMAD4, SMAP1, SMARCA2, SMARCA5, SMARCC1, SMARCD1, SMARCD2, SMARCE1, SMC1A, SMC2, SMC5, SMG1, SMIM13, SMIM15, SMIM7, SMNDC1, SNAP23, SNAP29, SNAPC3, SNAPIN, SNRNP200, SNRNP27, SNRNP48, SNRPD1, SNRPE, SNW1, SNX1, SNX10, SNX11, SNX12, SNX27, SNX3, SNX5, SNX6, SOAT1, SOCS2, SOCS4, SOD2, SON, SP1, SP3, SPAST, SPC25, SPCS1, SPCS2, SPCS3, SPG21, SPIN1, SPIN4, SPN, SPRED2, SPRYD7, SPTLC2, SPTSSA, SPTY2D1, SQSTM1, SREK1, SREK1IP1, SRGN, SRI, SRP14, SRP68, SRP72, SRP9, SRPK1, SRPRA, SRPRB, SRSF1, SRSF2, SRSF7, SS18, SSBP3, SSR1, SSR2, SSR3, ST13, ST8SIA4, STAC3, STAMBP, STAR, STARD4, STAT6, STAU1, STAU2, STIL, STIM1, STK17B, STK26, STK38L, STK4, STMN1, STMP1, STOM, STRADB, STRAP, STRN, STT3A, STX6, STXBP5, STYX, SUB1, SUCO, SUDS3, SUGT1, SUMO2, SUMO3, SUN2, SURF4, SUZ12, SWAP70, SYNCRIP, SYPL1, SYVN1, SZRD1, TAB2, TACC1, TADA2B, TAF1, TAF13, TAF2, TAF4, TAF9B, TAOK1, TARDBP, TASOR, TATDN3, TAX1BP1, TBC1D13, TBC1D30, TBC1D4, TBC1D5, TBL1XR1, TCEA1, TCF12, TCF24, TDG, TDP1, TENT2, TEP1, TERF2, TERF2IP, TES, TET3, TFAM, TFCP2, TFRC, TGFBR1, TGFBR2, TGOLN2, THBD, THOC7, THUMPD1, TIFA, TIMP2, TINF2, TIPIN, TIPRL, TLE4, TM7SF3, TM9SF3, TMBIM1, TMCO1, TMED10, TMED3, TMED4, TMED7, TMEM106C, TMEM123, TMEM127, TMEM161B, TMEM164, TMEM167A, TMEM167B, TMEM183A, TMEM185B, TMEM209, TMEM216, TMEM219, TMEM230, TMEM243, TMEM245, TMEM248, TMEM258, TMEM267, TMEM33, TMEM38B, TMEM39A, TMEM41B, TMEM59, TMEM62, TMEM69, TMEM97, TMF1, TMOD3, TMPO, TMX1, TMX3, TNFRSF10D, TNFSF13B, TNKS, TNPO1, TOB2, TOLLIP, TOMM20, TOMM34, TOMM7, TOMM70, TOP1, TOPORS, TOR1AIP2, TOX4, TP53BP2, TP53I11, TPD52, TPD52L2, TPGS2, TPM4, TPP1, TPRG1L, TPX2, TRA2A, TRAM1, TRAPPC6B, TRIM13, TRIM14, TRIM25, TRIM27, TRIM33, TRIM35, TRIM5, TRIM59, TRMT1L, TRMT2B, TRMT61B, TRPM7, TRUB1, TSEN15, TSEN34, TSFM, TSLIG3A, TSN, TSNAX, TSPO, TSPYL1, TSR2, TTC19, TTC3, TTI1, TTLL5, TUBB, TUBGCP3, TVP23B, TXNDC17, TXNRD1, TYW1, TYW3, U2SURP, UBA2, UBA3, UBA52, UBA6, UBAP2, UBASH3B, UBE2A, UBE2B, UBE2D1, UBE2D2, UBE2D3, UBE2E1, UBE2E3, UBE2G1, UBE2H, UBE2I, UBE2J1, UBE2K, UBE2N, UBE2Q2, UBE2R2, UBE2T, UBE2Z, UBE4A, UBFD1, UBIAD1, UBN1, UBQLN1, UBQLN2, UBTD2, UBXN2A, UBXN2B, UBXN7, UCHL5, UFL1, UGGT1, UGP2, UHMK1, UMAD1, UMPS, UNC119B, UPF2, UPF3B, UQCRB, URI1, USP1, USP10, USP12, USP13, USP14, USP15, USP25, USP31, USP32, USP33, USP34, USP36, USP47, USP8, USP9X, UTP14C, UTP15, UVRAG, VAMP2, VAMP7, VAPA, VAT1L, VAV3, VBP1, VCF1, VCL, VCP, VDAC1, VEZF1, VGLL4, VHL, VIPAS39, VKORC1L1, VMA21, VPS13C, VPS26A, VPS35, VPS37A, VPS4B, VRK2, VTA1, VTI1A, WASF1, WASF2, WASHC4, WDFY1, WDFY2, WDHD1, WDR26, WDR36, WDR4, WDR41, WDR5, WDR76, WDR77, WDR82, WDR89, WEE1, WIPF1, WIPF2, WNK1, WTAP, XPO4, XPO5, XPO7, XPR1, XTBD1, XXYLT1, YEATS4, YTHDC1, YTHDC2, YWHAB, YWHAG, YWHAQ, YWHAZ, YY1AP1, ZBED4, ZBTB1, ZBTB11, ZBTB33, ZBTB44, ZBTB5, ZBTB7A, ZC3H11A, ZC3H13, ZC3HAV1, ZCCHC10, ZCCHC3, ZDHHC17, ZDHHC2, ZDHHC20, ZDHHC6, ZFAND1, ZFAND3, ZFAND5, ZFP36L2, ZFR, ZHX1, ZKSCAN1, ZKSCAN8, ZMYM2, ZMYM4, ZMYND11, ZNF106, ZNF136, ZNF142, ZNF148, ZNF184, ZNF207, ZNF24, ZNF260, ZNF268, ZNF281, ZNF326, ZNF367, ZNF438, ZNF468, ZNF473, ZNF512, ZNF516, ZNF550, ZNF644, ZNF664, ZNF770, ZNF8, ZNF800, ZWILCH, ZXDC, ZZEF1
Column: 41467_2020_15814_MOESM9_ESM.xlsx-Fig_1F-Unnamed_4; 41467_2020_15814_MOESM4_ESM.xlsx-MOLM13-Unnamed_4
Caption: target genes marked by 5244 significant edit sites in the human AML cell line MOLM-**1**  Supplementary Data 1

Genes (228): ABCD3, ABHD13, ACP3, ACTR2, ADI1, AGPS, ANXA5, API5, ARF3, ARL6IP1, ATG4C, ATP11B, ATP6V1B2, BCAS2, BCAT1, BCLAF1, BTG1, CAB39, CALCOCO2, CAPZA1, CASP8AP2, CBL, CD2AP, CD47, CDC42, CDC42SE2, CDC50A, CDCA7L, CDK2, CDK2AP1, CENPH, CHRAC1, COMMD2, COPS2, COPS8, CYRIB, DCP2, DDA1, DDB1, DDX5, DDX6, DNAJC10, DTX3L, DUSP14, DYM, EEA1, EEF1A1, EFR3A, EIF2A, EIF2S1, EIF4E, EIF4EBP2, ELMOD2, ENOPH1, ENSA, EP300, EPB41L3, ESCO2, EXTL2, FBXO28, FERRY3, GALNT1, GHITM, GMCL1, GNB4, GNPTAB, GPD1L, GRSF1, GSPT1, HBS1L, HIBADH, HIP1, HIPK1, HNRNPA3, HNRNPC, HOOK3, HSBP1, HYOU1, INTS2, ITGB1, KDELR1, LAMP2, LANCL1, LBR, LCP1, LEPROT, LMAN1, LMBR1, LRRC57, LRRC58, LYRM7, LYSMD2, MATR3, MBNL1, MCM4, MCTP1, MFAP3, MRPL19, MRPL50, MSN, MXI1, NBN, NDFIP2, NEK9, NIPSNAP1, NRIP3, NSD1, NSF, NUCKS1, NUDT21, OSBPL8, OSTM1, OTUD6B, OXCT1, PAK2, PGK1, PGM2, PGM3, PGRMC1, PHF5A, PHF8, PHTF2, PIGM, PIK3CG, PLEKHB2, PMF1, POLQ, POLR1B, POLR2C, PPM1A, PPP2CB, PPP3R1, PRCP, PRDX2, PRRC1, PSMC2, PTP4A2, QDPR, QKI, RAB10, RAB11A, RAB21, RAD51AP1, RAP1B, RAPGEF6, RBBP4, RBM8A, RBMS1, RCHY1, RCOR1, RMND5A, RNF187, RNF2, RP2, RPL15, RPL31, RPL32, RPS23, RPS3, RTN4, RUNX3, SACS, SCAMP1, SCD, SCOC, SCP2, SERPINB1, SESN1, SETD7, SHOC2, SLC25A23, SLC25A30, SLC2A3, SLC31A1, SLC39A10, SLU7, SMARCA2, SMARCC1, SMARCD2, SMC2, SNAP23, SNAPC3, SP3, SRI, SRP14, SSR1, SSR2, ST13, SYNCRIP, TCEA1, TDG, TENT2, TES, TFAM, TGFBR1, TGOLN2, TM9SF3, TMED10, TMEM123, TMEM69, TMPO, TNFSF13B, TOX4, TSEN34, TSNAX, TYW3, UBASH3B, UBE2D3, UBE2E3, UBE2K, UBE2R2, UHMK1, VAMP7, VCL, VGLL4, VHL, VPS4B, VRK2, WDHD1, WIPF1, ZC3H13, ZC3HAV1, ZFAND1, ZFAND3, ZFR, ZMYM4, ZNF664, ZNF770
Column: 41467_2020_15814_MOESM9_ESM.xlsx-Fig_1G-Unnamed_1

Genes (231): ABCD3, ABHD13, ACP3, ACTR2, ADI1, AGPS, ANXA5, API5, ARF3, ARL6IP1, ARPP19, ATG4C, ATP11B, ATP6V1B2, BCAS2, BCAT1, BCLAF1, BTG1, CAB39, CALCOCO2, CAPZA1, CASP8AP2, CBL, CD2AP, CD47, CDC42, CDC42SE2, CDC50A, CDCA7L, CDK2, CDK2AP1, CELF2, CENPH, CEP20, CHRAC1, COMMD2, COPS2, COPS8, CYRIB, DCAF13, DCP2, DDA1, DDB1, DDX5, DDX6, DNAJC10, DTX3L, DUSP14, DYM, EEA1, EEF1A1, EFR3A, EIF2A, EIF2S1, EIF4E, EIF4EBP2, ELMOD2, ENOPH1, ENSA, EP300, ESCO2, EXTL2, FBXO28, FERRY3, GALNT1, GHITM, GMCL1, GNB4, GNPTAB, GPD1L, GRSF1, GSPT1, HBS1L, HIBADH, HIP1, HNRNPA3, HNRNPC, HOOK3, HSBP1, HSPA13, HYOU1, INTS2, ITGB1, KDELR1, KDM5A, LAMP2, LANCL1, LBR, LCP1, LEPROT, LMAN1, LMBR1, LRRC57, LRRC58, LYRM7, LYSMD2, MATR3, MBNL1, MCM4, MFAP3, MLEC, MRPL19, MRPL50, MSN, MXI1, NBN, NDFIP2, NEK9, NIPSNAP1, NRIP3, NSD1, NSF, NUCKS1, NUDT21, OSBPL8, OSTM1, OTUD6B, OXCT1, PGK1, PGM2, PGM3, PGRMC1, PHF5A, PHF8, PHTF2, PIGM, PIK3CG, PLEKHB2, PMF1, POLQ, POLR1B, POLR2C, PPIP5K2, PPM1A, PPP2CB, PPP3R1, PRCP, PRDX2, PRRC1, PSMC2, PTP4A2, QDPR, QKI, RAB10, RAB11A, RAB21, RAD51AP1, RAP1B, RAPGEF6, RBBP4, RBM8A, RCHY1, RCOR1, RIMOC1, RMND5A, RNF187, RNF2, RP2, RPL15, RPL31, RPL32, RPRD1B, RPS23, RPS3, RTN4, SACS, SCAMP1, SCD, SCOC, SEL1L3, SERPINB1, SESN1, SHOC2, SLC25A23, SLC25A30, SLC2A3, SLC31A1, SLC39A10, SLU7, SMARCA2, SMARCC1, SMARCD2, SMC2, SNAP23, SNAPC3, SP3, SPRYD7, SRI, SRP14, SSR1, SSR2, ST13, SYNCRIP, TCEA1, TDG, TENT2, TES, TFAM, TGFBR1, TGOLN2, TM9SF3, TMED10, TMEM123, TMEM167A, TMEM69, TMPO, TMX3, TOX4, TSEN34, TSNAX, TYW3, U2SURP, UBE2D3, UBE2K, UBE2R2, UHMK1, VAMP7, VCL, VGLL4, VHL, VPS4B, VRK2, WDHD1, ZC3H13, ZC3HAV1, ZFAND1, ZFAND3, ZFR, ZMYM4, ZNF664, ZNF770
Column: 41467_2020_15814_MOESM9_ESM.xlsx-Fig_S1I-Unnamed_1

Paper: PMC7181745 (part 1 of 2)
